Paper: PMC3926112
Source: Rummagene, which extracts columns of genes from supplementary tables. Genes are given as human symbols even where the study used another organism, and not in the table's order.

Column: main.nxml--β-type_subunits
Caption: that recognize polyubiquitin tags attached to candidate protein substrates and initiate the degradation process. **Table 1**  The orthologues of the human 20S proteasome subunits in C. elegansH. sapiensPSMB6PSMB7PSMB3PSMB2PSMB5PSMB1PSMB4
Genes (7): PSMA5, PSMA3, PSMA4, PSMA6, PSMA2, PSMA1, PSMA7

Column: main.nxml--Unnamed_3
Genes (7): PSMB6, PSMB7, PSMB5, PSMB2, PSMB3, PSMB1, PSMB4
